Source: Rummagene, which extracts columns of genes from supplementary tables. Genes are given as human symbols even where the study used another organism, and not in the table's order.

Genes (7): ARK2C, CTCF, FBXO8, LAYN, PYGO1, SPMAP1, ZNF426
Column: 12920_2020_Article_744.nxml--Upstream_Regulator
Caption: MB using IPA predicted C17orf98, ZNF426, RNF165, FBXO8, CTCF, LAYN, PYGO1, Firre, TSIX and miR-**15**  Top 10 upstream regulators involved in DE lncRNAs in Group 4 MBC17orf98ZNF426RNF165FBXO8LAYNPYGO1CTCFFirreTSIXmiR-150-5p (and other miRNAs w/seed CUCCCAA)

Paper: PMC7318516
